Paper: PMC6580278
Source: Rummagene, which extracts columns of genes from supplementary tables. Genes are given as human symbols even where the study used another organism, and not in the table's order.

Column: ECE3-9-6708-s002.docx-0-Spleen_ID
Caption: Click here for additional data file
Genes (16): RPS26, RPS20, RPS15, RPS28, RPS24, RPS5, PSMD1, RPS16, RPS13, RPS18, RPS19, RPS27, RPS23, RPS21, RPS17, RPS25

Column: ECE3-9-6708-s001.docx-1-Gene
Caption: 1:100 to 2 µg of RNA to examine the technical performance of sequencing (Table **S1**)  Click here for additional data file
Genes (20): DNAH11, GPCPD1, AZIN1, PTPRJ, QRICH1, MOV10, RBM25, COL4A1, OGA, WDR33, NOP58, BTAF1, CCDC150, PRP4K, PLEKHA7, UPF1, GRK6, NOP56, ZNF341, CRYBG2

Column: ECE3-9-6708-s001.docx-4-Gene
Caption: 1:100 to 2 µg of RNA to examine the technical performance of sequencing (Table **S1**)  Click here for additional data file
Genes (280): PPP4R1, NR2C2, PARVA, SEMA6D, DOCK1, IKBKE, LRP6, SETD5, MED13L, RBMS1, RUBCN, MAST4, ICAM5, ARHGEF17, PLEKHG5, DPP8, SEPTIN8, DMD, ADAMTS1, NOS2, UPF1, VPS35, TFEB, KANK1, AFAP1, HIC1, PPIP5K2, FLNB, RIPK3, APMAP, HSPA4, HLA-DRB1, UBR1, ICAM4, UBN2, HERC2, TJP1, SPRYD3, ZBED4, ZBTB40, ACIN1, TIMP2, TAF2, PDS5A, CA8, NBEAL1, TANC1, BNIP2, MID1, FOSL2, CHSY1, SLC66A1, KANSL1, G6PD, GPR174, DAAM2, WWTR1, SYNCRIP, METTL22, KCNQ4, SLC5A6, MDN1, MESD, TNRC6C, MVB12B, IFRD1, ZFHX3, ANKRD17, MARK2, CRAT, C2CD2, CNN2, CD37, RARA, HEATR3, TOB2, MPRIP, SULT2B1, TNS4, DYSF, MAP4K5, BICD2, SRCAP, FILIP1L, TFE3, MTMR14, AKNA, DAGLB, HUWE1, RAB5B, HSPG2, PCNX1, ME2, C21orf91, HYAL1, MLXIP, USP32, ST3GAL1, ABI1, NFAT5, TNS1, LTBP4, ATRX, PBXIP1, DNMT3A, AZIN1, SIK2, TRAF2, POLE, ZFYVE26, HNRNPLL, SLC6A15, HIPK1, PLEKHO2, TRIM39, MAPK6, ZNF148, ZNF268, CPNE1, PTK2B, ATP11C, MYH10, ZEB1, EEF2K, B4GALT1, PTPN9, NCR3LG1, SLK, THEMIS, HECTD4, USF3, IQGAP1, SPTBN1, NIPA1, ZFHX2, EFNB2, MAP3K2, SMPD1, STK17A, WDR11, FERMT2, VPS13A, CSF2RB, GPD2, ERBIN, VPS13D, RALGAPA1, MED12, KIF21A, ARHGAP31, BCAT1, HDAC7, PYCARD, SHOC2, SP4, SDCBP, FNDC3A, IL7R, ACACB, SLAIN2, ITPKB, TRIM24, NCOR2, ARHGAP12, ASXL2, CHD6, FHIP1B, HERC1, EVI5L, FAAH, KIAA0232, MYO18A, BFAR, USP34, KMT2D, NYAP1, RIOX2, NFATC2, ZBTB10, TFB2M, PHF8, PELI1, RREB1, SPEN, PIAS4, ATF3, ATF7IP, SBNO2, RSBN1, DIP2B, FLT1, ARHGAP15, FCHSD2, ABCC1, GNE, P2RX7, EPB41L2, PPFIA3, PARP10, PIP4K2B, TRPC4AP, KIF16B, MTMR3, KIF13B, ARFGEF2, USP9X, MPZL1, RPRD2, EPG5, STAT1, UBR4, ZNF516, SPTLC1, RASA2, BRAP, PDZD8, IDE, ATP11B, RIC1, DGKI, CROT, PLCG1, LRCH3, LPIN2, CLINT1, EMSY, TCF4, ARHGAP4, RRN3, GPCPD1, NIN, CTSK, USP24, TNRC18, TNFAIP2, RAPGEF2, ZMYM2, PIK3CB, SP1, CDCA7, PFKFB3, CCDC50, GRAMD1A, CD40, BLVRA, TENT5A, PCGF5, MICU2, KRAS, NPR3, MTHFD1L, CAMK2G, SLC7A3, SMCHD1, SLC46A3, RHOBTB2, DNMBP, DGKZ, RIN2, DPEP2, PEX14, MAP7, ZBTB24, SPAG9, AHR, EP300, ANO5, HTT, NCOA6, NAA25, SMARCD2, L3MBTL3, ZDHHC3, PARP11, KIDINS220, INPP5K, PPP1R12A, ITGAV, PDE7A, COL4A1

Column: ECE3-9-6708-s001.docx-5-Gene
Caption: 1:100 to 2 µg of RNA to examine the technical performance of sequencing (Table **S1**)  Click here for additional data file
Genes (30): RALGAPA1, CAVIN2, GAA, TNFRSF19, RBMS1, ITSN1, EVI5L, BCAT1, IDE, BICD2, OSBPL2, ATP13A2, NTSR1, FLNB, ARHGEF17, IL4R, PRELID3B, JAM2, ICAM4, FKBP8, GDI1, MMRN2, PRSS23, HLA-DRB1, RAB2A, STK17A, ATL3, ADAMTSL4, SPAG9, HLA-DRA

Column: ECE3-9-6708-s001.docx-6-Gene
Caption: 1:100 to 2 µg of RNA to examine the technical performance of sequencing (Table **S1**)  Click here for additional data file
Genes (23): ZNF84, PGM1, RPP38, COG8, COX11, SLC24A2, KCTD2, PLCL1, NUP62, ZBTB49, ZNF300, SNRPA1, MRPS2, PPP6R1, NANS, NDUFB8, NDUFAB1, ZNF546, GPI, GNL3L, S100A11, NOP56, DPP10

Column: ECE3-9-6708-s001.docx-9-Gene
Caption: 1:100 to 2 µg of RNA to examine the technical performance of sequencing (Table **S1**)  Click here for additional data file
Genes (39): SPAG9, CNN2, RAB2A, RBMS1, STK17A, ICAM5, CAVIN2, DAAM2, IQSEC1, SPPL2A, FLNB, SEPTIN7, ATP13A2, ARHGEF17, ATL3, TNS1, PARVA, IDE, TNFAIP2, SDCBP, WWTR1, CROT, VGLL4, ZDHHC3, TNS4, DPEP2, SPTLC1, BCAT1, ITSN1, FKBP8, C2CD2, IQGAP1, RIN2, ITGAV, APMAP, BICD2, RALGAPA1, EVI5L, CRAT

Column: ECE3-9-6708-s001.docx-11-Gene
Caption: 1:100 to 2 µg of RNA to examine the technical performance of sequencing (Table **S1**)  Click here for additional data file
Genes (32): ACACB, RASA2, HNRNPLL, ABI1, ZFYVE26, NCR3LG1, PBXIP1, NFATC2, STXBP2, PPP1R12A, NR2C2, ERBIN, GNE, PTK2B, ST3GAL1, FOSL2, ARHGAP4, SRCAP, DAGLB, RRN3, CSF2RB, RREB1, DMD, MICU2, VPS13A, MAP3K2, ATRX, PDS5A, AFAP1, TFEB, ATP11C, DOCK1

Column: ECE3-9-6708-s001.docx-12-Gene
Caption: 1:100 to 2 µg of RNA to examine the technical performance of sequencing (Table **S1**)  Click here for additional data file
Genes (20): VPS13D, HUWE1, ANKRD17, RIOX2, HERC2, ZMYM2, TRIM39, GPCPD1, TAF2, DNMT3A, KIF21A, UPF1, TENT5A, RHOBTB2, SCAF11, ZBTB24, HDAC7, MAST4, MPZL1, COL4A1
